Paper: PMC11840214
Gene lists read by software from the paper's tables and supplementary files (Rummagene). Names were converted to human gene symbols, whatever the organism studied; row order is not kept.

Column: main.nxml-Table_2-Type
Genes (12): BARD1, BRIP1, CHEK2, EXT2, MSH6, ODC1, PALLD, PMS2, PTEN, TSC1, TSC2, YWHAE

Column: mmc2.xlsx-Sheet1-Gene_name; mmc2.xlsx-Sheet1-Gene_id
Genes (23): ATM, BAP1, BARD1, BRCA1, BRCA2, BRIP1, CDH1, CDKN2A, CHEK2, EPCAM, MLH1, MSH2, MSH6, MUTYH, NBN, NF1, PALB2, PMS2, PTEN, RAD51C, RAD51D, STK11, TP53

Column: mmc3.xlsx-Sheet1-Gene
Genes (75): ABRAXAS1, AIP, APC, ATM, ATR, AXIN2, BAP1, BARD1, BLM, BMPR1A, BRCA1, BRCA2, BRIP1, BUB1B, CDC73, CDH1, CDK4, CDKN1B, CDKN2A, CHEK2, CTNNA1, EPCAM, EXT1, EXT2, FANCC, FH, FLCN, GALNT12, GREM1, HOXB13, MAX, MEN1, MET, MITF, MLH1, MLH3, MRE11, MSH2, MSH6, MUTYH, NBN, NF1, NF2, NTHL1, NTRK1, PALB2, PALLD, PIK3CA, PMS1, PMS2, POLD1, POLE, PRSS1, PTCH1, PTEN, RAD50, RAD51B, RAD51C, RAD51D, RB1, RET, SDHA, SDHAF2, SDHB, SDHC, SDHD, SMAD4, SMARCA4, STK11, TMEM127, TP53, TSC1, TSC2, VHL, XRCC2

Column: mmc5.xlsx-Sheet1-Gene_symbol
Genes (234): ABCA13, ABCB1, ADAMTSL1, AHNAK2, AK9, AKAP9, AKT1, AKT2, AKT3, ANK3, AOAH, APC, APOBEC1, APOBEC2, APOBEC3A, APOBEC3C, APOBEC3D, APOBEC3F, APOBEC3G, APOBEC3H, APOBEC4, ARAF, ARID1A, ATM, ATN1, ATR, ATRX, AURKA, AURKB, AURKC, BIRC5, BRAF, BRCA1, BRCA2, BRIP1, CACNA1A, CACNA1C, CACNA1E, CBFB, CDC25A, CDC25B, CDC25C, CDH1, CDK1, CDK4, CDK6, CDKN1A, CDKN1B, CDKN2A, CDKN2B, CEP164, CHD4, CHD6, CHEK1, CHEK2, COL12A1, CTCF, CTNNB1, CUBN, DEPTOR, DMC1, DOCK11, EGFR, EME1, EME2, EPPK1, ERBB2, ERBB3, ERBB4, ERCC1, ERCC2, ERCC3, ERCC5, ESR1, ESR2, FANCA, FANCB, FANCC, FANCD2, FANCE, FANCF, FANCG, FANCI, FANCL, FANCM, FBN1, FGFR1, FGFR2, FGFR3, FGFR4, FMN2, FOXA1, FOXC2, GATA3, GRB2, GRIN2A, GRIN2B, HECW1, HERC2, HIF1A, HRAS, HRNR, HSP90AA1, HSP90AB1, HUWE1, IGF1R, INPP4B, IRS1, JAK1, JAK2, KIT, KMT2C, KRAS, LAMA1, LAMA5, MACF1, MAP1A, MAP2K1, MAP2K2, MAP2K3, MAP2K4, MAP2K6, MAP3K1, MAP3K10, MAP3K4, MAP4K4, MAPK1, MAPK8, MAPK9, MDM2, MDN1, MED12, MET, MGAM, MGMT, MLH1, MLH3, MRE11, MSH2, MSH3, MSH5, MSH6, MTOR, MUTYH, MXRA5, NBEAL2, NBN, NBPF1, NCOA3, NCOR1, NCOR2, NEB, NF1, NF2, NR1H2, NRAS, PALB2, PARP1, PARP2, PARP3, PCNX2, PDGFRA, PDGFRB, PGR, PIK3CA, PIK3CB, PIK3R1, PLEC, PLK1, PLXNA4, PMS1, PMS2, POLB, POLD1, POLE, POLH, POLQ, PRKCA, PRKCB, PRKCD, PRKCG, PTCH1, PTEN, PTK2, RAD50, RAD51, RAD51B, RAD51C, RAD51D, RAD52, RAD54B, RAD54L, RAF1, RB1, RBBP8, RELN, RICTOR, RPS6KB1, RPTOR, RUNX1, SHC1, SMO, SOS1, SPEN, SPRY1, SPTA1, SRCAP, STAT1, STAT3, SVEP1, TBX3, TENM1, TGFBR1, TGFBR2, TGFBR3, TOP2A, TP53, TP53BP1, TSC1, TSC2, TYK2, UBR4, USP36, WDFY3, XBP1, XPA, XPC, XRCC1, XRCC2, XRCC3, ZFHX3, ZFHX4, ZNF384, ZNF703

Column: mmc6.xlsx-Sheet1-Gene_name
Genes (6): BRCA2, CDH1, GATA3, PIK3CA, PRKCA, PTEN
